Gene lists read by software from the paper's tables and supplementary files (Rummagene). Names were converted to human gene symbols, whatever the organism studied; row order is not kept.

Genes (150): ADAM19, ADCK1, AKAP12, ALOX12B, ANKRD50, ANTKMT, ATE1, ATP1A3, ATP5PO, BAHD1, BAK1, CACNG7, CCN2, CDC42EP3, CHMP2B, CIB2, CLP1, COMMD7, CTNNBIP1, CTSH, DACT1, DBNDD2, DCLRE1C, DEDD, DLX5, DYNLRB1, EEF1A2, EEIG1, EIF1AD, ELK1, EPC1, EVA1A, F2R, F2RL1, FAM174A, FAN1, FBXL16, FGF5, FHL1, FLRT2, FNDC1, FXYD5, GCSH, GEMIN2, GET3, GORAB, HDAC9, HOXB9, HOXC10, HSBP1, IQCC, ITPK1, ITPKC, ITPR3, KIF3B, KRTAP2-3, LAMB3, LMBRD1, LYSET, MMD, MORC4, MRE11, NHLRC2, NR1I3, NUP210, OCIAD2, PAX8, PCCA, PIP4K2A, PLAAT3, PLAGL2, PLXDC1, PLXNB1, PMEPA1, PODXL, POMGNT2, PPP1R13B, PPP3CC, PRKACA, PRPS1L1, PRSS12, PSTK, PTPN2, PTPRF, PUSL1, PWWP2A, RAB13, RAB18, RAB27A, RAB39B, RAB5A, RAB8B, RAC1, RAD18, RAD51D, RANBP10, RAP1GAP2, RGS4, RPSA, RYBP, S100A2, S1PR1, SERPINE2, SH3KBP1, SIMC1, SIX1, SLC19A2, SLC25A20, SLC2A1, SLC38A6, SMC5, SMYD4, SORT1, SOX9, SPOCK1, SPP1, SPTLC2, SQOR, SRPX, SS18, STC1, STK26, TAF3, TAGLN, TCAIM, TDRKH, THAP10, THBS1, TK2, TMED10, TMEM164, TMOD3, TSPAN31, TSR2, TTLL5, UBASH3B, UBE2D1, UBXN2A, UFD1, UXT, VPS18, VTI1B, WSB2, ZBTB1, ZBTB47, ZDHHC3, ZKSCAN1, ZNF12, ZNF529, ZNF672
Column: ijmsv15p0046.nxml--Unnamed_0
Caption: studied our BRCA1 transfected cell lines: SL and SB come from the BRCA1 mutated SUM131**5**  List of the 304 genes significantly up-regulated in BRCA1 mutated cell line (SL) compared to BRCA1 wild-type cell line (SB)PROCRUPP1TADA3FURINZNF337TDP1SAC3D1ZBED4RFWD3ACTR8ZNF467ATG7RAB11ALEO1PTPN23CPT1ATRIP11CRTC3ENO2RPLP1ZNF346FAM72DGSE1EFTUD1PTPN1TCF7CSTBPRSS23SEC22CSNAPC1TGFB2ZDHHC9PPP1R13LPINX1TOR1AFEM1BDDAH1SORBS3TGFB1LASP1C11orf71PALM2-AKAP2VAT1MBOAT2PDZD8GPC1ZFC3H1GTF2A2ZNF410TMEM126BTMEM5TRAPPC6BZFRMDM2GOLPH3NINJ1TNNT1USP4TRIP13LRIG1ALDH5A1CSTF2TCHCHD3SIN3AFIBPTSC22D4GINS1CD9HYAL2GNA13FLNBABHD6EZR-AS1NBEAL2KIF7YME1L1NAP1L1SRP54SEL1LSEC23AEAPPTTC8TAF1DIKBIPIDH2NUDT5RALYVIMPHF7SVILMETTGFBR2SMARCC1ROCK1NFATC3RRP1BNUDT21SEC13LARP6ANP32BTPX2KIF5BDHCR24ZC3H14NPC2UNC45ANHLRC3TRPC4APATP6V0A2APEX2FBXO34TERF2IPRINT1SUPV3L1UBP1DARS2HSD17B11MEX3BKIFC3SMC2DDX18ZBTB5POLGSNUPNMFGE8CNOT10ATG4BSLC30A6UBR7RAB1AREEP4PGM3STYXPKMAGPAT2QRICH1CENPNBRD3SLC38A1RARSMYBL2PPM1GRPL27AHDGFRP3AQRGADD45AQARSNRP1KIF23HK1SNX3TRAK1

Genes (6): EGFR, ERBB2, ESR1, KRT14, KRT5, PGR
Column: ijmsv15p0046.nxml--Gene

Genes (149): ABHD6, ACTR8, AGPAT2, ALDH5A1, ANP32B, APEX2, AQR, ATG4B, ATG7, ATP6V0A2, BRD3, C11orf71, CD9, CENPN, CHCHD3, CNOT10, CPT1A, CRTC3, CSTB, CSTF2T, DARS2, DDAH1, DDX18, DHCR24, EAPP, ENO2, FBXO34, FEM1B, FIBP, FLNB, FURIN, GADD45A, GINS1, GNA13, GOLPH3, GPC1, GSE1, GTF2A2, HDGFL3, HK1, HSD17B11, HYAL2, IDH2, IKBIP, KIF23, KIF5B, KIF7, KIFC3, LARP6, LASP1, LEO1, LRIG1, MBOAT2, MDM2, MET, MEX3B, MFGE8, MYBL2, NAP1L1, NBEAL2, NFATC3, NHLRC3, NINJ1, NPC2, NRP1, NUDT21, NUDT5, PALM2AKAP2, PDZD8, PGM3, PHF7, PINX1, PKM, POLG, PPM1G, PPP1R13L, PROCR, PRSS23, PTPN1, PTPN23, QRICH1, RAB11A, RAB1A, RALY, RARS1, REEP4, RFWD3, RINT1, ROCK1, RPL27A, RPLP1, RRP1B, RUMY4, RXYLT1, SAC3D1, SEC13, SEC22C, SEC23A, SEL1L, SIN3A, SLC30A6, SLC38A1, SMARCC1, SMC2, SNAPC1, SNUPN, SNX3, SORBS3, SRP54, STYX, SUPV3L1, SVIL, TADA3, TAF1D, TCF7, TDP1, TERF2IP, TGFB1, TGFB2, TGFBR2, TMEM126B, TNNT1, TOR1A, TPX2, TRAK1, TRAPPC6B, TRIP11, TRIP13, TRPC4AP, TSC22D4, TTC8, UBP1, UBR7, UNC45A, UPP1, USP4, VAT1, VIM, YME1L1, ZBED4, ZBTB5, ZC3H14, ZDHHC9, ZFC3H1, ZFR, ZNF337, ZNF346, ZNF410, ZNF467
Column: ijmsv15p0046.nxml--Unnamed_4

Paper: PMC5765739
